Paper: PMC3655860
Gene lists read by software from the paper's tables and supplementary files (Rummagene). Names were converted to human gene symbols, whatever the organism studied; row order is not kept.

Column: 1755-8794-6-15.nxml--Profiles
Caption: Third, it is also noticeable that 8 unique genes (Table **2**)  Genes involved in cell cycle arrestAPBB2CDKN1ADSTGAS2L3NAPSANOL3SESN2TCF4
Genes (6): LAMB3, MYH10, OCA2, SMPD3, TGM5, VEGFA

Column: 1755-8794-6-15.nxml--Genes_of_cell_cycle_arrest
Caption: Third, it is also noticeable that 8 unique genes (Table **2**)  Genes involved in cell cycle arrestAPBB2CDKN1ADSTGAS2L3NAPSANOL3SESN2TCF4
Genes (8): APBB2, CDKN1A, DST, GAS2L3, NAPSA, NOL3, SESN2, TCF4

Column: 1755-8794-6-15.pdf-6-HIV-1
Genes (6): APBB2, CDKN1A, DST, GAS2L3, NAPSA, NOL3

Column: 1755-8794-6-15-S7.xls-Sheet1-Genes
Caption: were identified for their direct interactions with HIV-1 proteins (Figure 5A & Additional file **7**)  Additional file 7: Table S5Interactions between HIV-1 proteins and significant functional genes  Click here for file
Genes (44): A2M, ABCA1, ATF3, BCL2L11, BMP1, CCND1, CCR2, CCR3, CCR5, CD1D, CD59, CD8A, CD8B, CDKN1A, CHST10, COL4A3, CX3CR1, CXCL12, FBXW11, FCGR3A, FCGR3B, FLT1, FN1, GZMA, HLA-DOB, HLA-DPB1, IDO1, IFNGR2, IL15, IL2, IRF1, ITGAX, KCNMB4, KIT, LAMB3, MT3, PLAUR, SFRP1, SMAD3, SPTBN4, TCEA1, TLN2, TRIM22, VEGFA

Column: 1755-8794-6-15-S5.xls-Sheet1-gene_symbol
Caption: It is immediately noticeable (Figure 3 left) that most of the 1,34**5**  Additional file 5: Table S3Gene ontologies of the differentially expressed genes in “P” and “B” cells  Click here for file
Genes (258): A2M, AASS, ABCA1, ACSM1, ACTN2, ADAM15, ADM, ADRB2, ALDH1L2, ALDOC, ANGPTL4, APBB2, AS3MT, ASCL1, ATF3, ATP2A1, ATP6V0A4, ATP8A1, ATRNL1, B3GNT5, BACE1, BCL2L11, BICC1, BMP1, BMP7, BNIP3, BNIP3L, BTN3A2, BTN3A3, CA12, CA2, CA9, CADM1, CCDC50, CCDC6, CCL17, CCL25, CCND1, CCR2, CCR3, CCR5, CD1D, CD200, CD244, CD59, CD8A, CD8B, CD96, CDKN1A, CDKN2B, CDKN2C, CEACAM4, CEBPA, CHD7, CHST10, CLC, CNKSR3, CNR2, COL16A1, COL27A1, COL4A3, COMP, CORO2A, CRTAM, CSRP2, CTH, CTTN, CX3CR1, CXADR, CXCL12, CYP26A1, DENND1A, DHRS9, DIXDC1, DOK5, DSCAML1, DSG2, DST, DTNA, EDA, EDN2, EGLN1, EIF5A2, ERAP2, EVL, FABP6, FBXW11, FCGR3A, FCGR3B, FERMT1, FGF7, FGF9, FLT1, FN1, FZD1, FZD2, FZD3, GAS2L3, GBP3, GBP4, GBP5, GCNT2, GPAM, GSTM4, GSTO2, GSTT2, GTF2IRD1, GZMA, HBD, HES2, HEYL, HLA-DOB, HLA-DPB1, HPCA, HSD11B1, ICAM5, IDO1, IFNGR2, IGF1, IGSF11, IL15, IL2, INSIG2, IPMK, IRF1, ITGAX, JAG1, KAZALD1, KCNE2, KCNMB4, KIR2DL2, KIR2DS1, KIR2DS2, KIR2DS4, KIR3DL1, KIR3DL2, KIT, KLRB1, KLRC1, KLRC2, KLRC3, KLRC4, KLRD1, KLRG1, KLRK1, L3MBTL2, LAIR1, LAMB3, LCT, LGALS7, LGSN, LOX, LPAR6, LPL, LTB, MAGI1, MAL, MANSC1, ME3, MICA, MNX1, MOB3B, MS4A2, MSC, MT3, MYO1D, NAGS, NAPSA, NCKIPSD, NCR1, NDRG4, NECTIN2, NF1, NID2, NLRC4, NOL3, NRN1, NRP2, NT5E, OSBPL10, OSBPL6, OTP, OXCT2, P2RX7, P2RY14, P4HA1, PDLIM1, PECAM1, PERP, PFKFB2, PFKFB3, PFKFB4, PIERCE2, PLAUR, PLD1, PLOD2, PMP22, POU2AF1, POU4F1, PPP1R3B, PROC, PROS1, PRPH, PRPS1, PTAFR, PTGDR, PTGDR2, PTGER2, PTGR1, PTPRF, PYGL, RAI14, RAX, RBMS3, RNASE2, RTN4RL1, RUNX1, RUNX2, RYBP, SERPINB8, SERPINB9, SERPINE2, SESN2, SFRP1, SH3D19, SLC30A5, SLC47A1, SLIT3, SMAD3, SNCA, SORBS1, SPRY1, SPRY4, SPTBN4, TAF5L, TARP, TCEA1, TCF4, TCN2, THBS4, TLE6, TLN2, TMPRSS3, TNFRSF14, TP63, TPD52, TPSB2, TRAT1, TREM1, TRIM22, TTLL7, TUB, UAP1, UNC13A, VEGFA, WNT3, ZBTB16, ZNF287

Column: 1755-8794-6-15-S6.xls-Sheet1-gene_symbol
Caption: were found up-regulated in “B” cells (profiles “Bup” and “PdownBup”) (Figure 4B) (Additional file **6**)  Additional file 6: Table S4Hierarchical GO categories of genes involved in induced permissive “P” and resistant “B” cells  Click here for file
Genes (166): ACTN2, ADAM15, ADRB2, ALDH1L2, ANGPTL4, APBB2, ASCL1, ATP6V0A4, ATRNL1, B3GNT5, BCL2L11, BICC1, BMP1, BNIP3L, BTN3A2, BTN3A3, CA12, CA2, CA9, CADM1, CCDC6, CCL17, CCL25, CCND1, CCR2, CCR3, CCR5, CD200, CD244, CD59, CD8A, CD8B, CD96, CDKN1A, CEACAM4, CHST10, CNKSR3, CNR2, COL16A1, COL27A1, COL4A3, COMP, CRTAM, CSRP2, CTTN, CX3CR1, CXADR, CXCL12, DENND1A, DHRS9, DIXDC1, DOK5, DSG2, DST, DTNA, EDA, ERAP2, EVL, FABP6, FCGR3A, FCGR3B, FERMT1, FGF7, FLT1, FN1, FZD1, FZD2, FZD3, GAS2L3, GBP3, GBP4, GBP5, GCNT2, GTF2IRD1, GZMA, HEYL, HLA-DOB, HLA-DPB1, HPCA, HSD11B1, ICAM5, IFNGR2, IGSF11, IL15, IL2, INSIG2, IPMK, ITGAX, KAZALD1, KIR2DL2, KIR2DS1, KIR2DS2, KIR2DS4, KIR3DL1, KIR3DL2, KIT, KLRB1, KLRC1, KLRC2, KLRC3, KLRC4, KLRD1, KLRG1, LAIR1, LAMB3, LGALS7, LOX, LPAR6, LTB, MAGI1, MAL, MICA, MS4A2, NAPSA, NCKIPSD, NCR1, NDRG4, NECTIN2, NLRC4, NOL3, NRN1, NRP2, NT5E, OSBPL10, OSBPL6, OTP, P2RY14, PDLIM1, PECAM1, PERP, PFKFB3, PFKFB4, PIERCE2, PLOD2, POU4F1, PRPH, PRPS1, PTAFR, PTGDR2, PTGER2, PTPRF, RAX, RNASE2, RUNX2, RYBP, SERPINB8, SERPINB9, SERPINE2, SESN2, SFRP1, SLIT3, SMAD3, SNCA, SPRY4, TARP, TCF4, THBS4, TLN2, TNFRSF14, TP63, TPSB2, TRAT1, TRIM22, TTLL7, VEGFA, WNT3
